Gene lists read by software from the paper's tables and supplementary files (Rummagene). Names were converted to human gene symbols, whatever the organism studied; row order is not kept.

Genes (10): CCL15, CCL19, CCL20, CCL8, CD40, CD86, CXCL10, CXCL9, IL15, IL6
Column: CCR-10-29.nxml--M1_Macrophages
Caption: Known Markers for Human M1 and M2 MacrophagesManose Receptor/CD206Arginase-1RELM-alphaYM1DCIRCCL17CCL13CCL14CCL23CCL26IL-4IL-33IL-10IL-13FibronectinCCL22

Genes (10): CCL13, CCL14, CCL17, CCL22, CCL23, CCL26, CLEC4A, IL10, IL13, IL4
Column: CCR-10-29.nxml--M2_Macrophages
Caption: Known Markers for Human M1 and M2 MacrophagesManose Receptor/CD206Arginase-1RELM-alphaYM1DCIRCCL17CCL13CCL14CCL23CCL26IL-4IL-33IL-10IL-13FibronectinCCL22

Paper: PMC3968592
